Paper: PMC11885815
Gene lists read by software from the paper's tables and supplementary files (Rummagene). Names were converted to human gene symbols, whatever the organism studied; row order is not kept.

Column: 41419_2025_7465_MOESM6_ESM.docx-1-Antibody_name
Genes (11): BGLAP BMP2 EP300 GOT1 HK2 KAT5 LDHA RUNX2 SIRT6 SPP1 TGFBR1
